Paper: PMC5543990
Gene lists read by software from the paper's tables and supplementary files (Rummagene). Names were converted to human gene symbols, whatever the organism studied; row order is not kept.

Column: v1.xml-Table_4-Cytokines
Genes (10): BSG CCL2 CCL20 CCL5 CXCL10 GDF15 IL17A IL1RN MIF MMP9
